Paper: PMC13500894
Gene lists read by software from the paper's tables and supplementary files (Rummagene). Names were converted to human gene symbols, whatever the organism studied; row order is not kept.

Column: JCMM-30-e71326-s002.docx-0-Top_20
Genes (20): PTF1A, FJX1, B4GALNT4, IGF2BP1, ISM2, DKK1, SIX1, DNAH14, NKX2-1, E2F5, LRRC43, SERPINE2, ARID3A, AURKA, FGA, TRIM29, E2F1, MYCN, RSPO4, HOXC6
